Paper: PMC12999992
Source: Rummagene, which extracts columns of genes from supplementary tables. Genes are given as human symbols even where the study used another organism, and not in the table's order.

Column: 41467_2026_69489_MOESM4_ESM.xlsx-DDA_original_PSM_results-gene1
Genes (133): ACTG1 AIMP2 AP1B1 AP2S1 API5 ASNS ATP5PF BASP1 BCAP31 BCAS2 BMS1 BPTF CALD1 CALM1 CAPZB CBX3 CD44 CD59 CDC42 CELF1 CEP55 CHD3 CHD4 CHERP CHTOP CLIP1 DCTN2 DDX17 DGKI DRG2 ECPAS EEF1A1 EEF2 EIF3A EIF3B EIF3C EIF3D EIF3E EIF3G EIF3H EIF3J EMC8 FKBP2 FKBP4 FKBP8 FLNA FOXC1 H2AX H2AZ2 HACD2 HDAC2 HLA-B HM13 HMGB1 HMGN1 HMGN2 HNRNPC HNRNPD HNRNPK HNRNPU HSPA9 HSPB8 ITSN2 KRT8 LARP4 LARP7 LIN37 LMNA LMNB1 MAGOHB MCM2 MCM6 NAA15 NASP NCOR1 NMT1 NONO NOP58 NUP85 PABPC1 PBRM1 PFDN5 PHB1 PHB2 PLEC PPP1CB PPP1R3A PRDX1 PRDX2 PRKDC PSMD1 PSMD2 PSMD7 PSME1 PSME2 PTGFRN RAD21 RAD50 RALY RAN RBMX RCC1 RCC1L RING1 RIOX2 RRBP1 SAE1 SF3A1 SF3B2 SFPQ SIN3A SMC1A SMC2 SMC3 SMC4 SND1 STIP1 STMN1 SURF6 TMED5 TPM1 TPM3 TPM4 TPX2 TRAP1 TWF2 TXLNG UBA1 UQCRC2 UQCRQ VBP1 XRCC6 ZC3H4

Column: 41467_2026_69489_MOESM4_ESM.xlsx-DDA_original_PSM_results-gene2
Genes (142): ACTG1 ACTN4 ADNP AHSA1 AP1B1 AP2A2 AP2B1 AP2M1 ASPM ATP5PD ATP5PO BASP1 BCAP31 BICD2 BOP1 BPTF BRPF1 BTAF1 BTF3 CALD1 CAP1 CCT6A CD59 CD9 CDC5L CDV3 CENPU CHD4 CLK1 CNPY2 CROCC CSE1L CSRP1 CUL4B DCTN3 DCUN1D1 DR1 EBNA1BP2 EDF1 EEF1D EEF2 EIF3A EIF3C EIF3E EIF3G EIF3L EMC2 ERH ESF1 FKBP4 FMNL1 FOLR1 GCN1 GPS2 H2AX HAT1 HDAC2 HDAC6 HDAC7 HM13 HMGN2 HNRNPC HNRNPR HSPB8 HYOU1 KRIT1 KRT8 LARP7 LIN9 LMNA LMNB2 LSS MCM6 MRE11 MTA2 MYO1B MYOF NAA10 NME6 NONO NSMCE3 NUDC NUP98 PABPC1 PABPC4 PAK2 PCDH1 PDIA3 PFDN1 PFDN2 PHB1 PHB2 PRDX1 PRDX2 PRPF3 PRPS2 PSIP1 PSMD1 PSMD3 PSME1 PSME2 PSME4 PTBP1 PYM1 QKI RALY RAN RASIP1 RGS11 RPL14 RRBP1 RRP1B RWDD1 RYR2 SF3A3 SFPQ SMC1A SMC2 SMC3 SMC4 SND1 SP2 SRP68 SSRP1 STIP1 SYK TBCA TECR TGFB1 TPM2 TPM4 TRAP1 TRIOBP TXLNA U2SURP UBR4 UQCRB WDR44 WDR82 XRCC5 XRCC6 YAF2

Column: 41467_2026_69489_MOESM4_ESM.xlsx-DDA_rescore_PSM_results-gene2
Genes (250): ABCE1 ACSL3 ACTG1 ACTN1 ACTN4 ADCY7 ADNP AGGF1 AHSA1 AMZ2 ANO10 AP1B1 AP2A2 AP2B1 ASPM ATP5F1E ATP5PD ATP5PO BASP1 BCAP31 BICD2 BOP1 BPTF BRD3 BRPF1 BTAF1 BTF3 CALD1 CAP1 CASC3 CBX2 CBX8 CCT6A CD59 CD9 CDC5L CDV3 CENPF CHD4 CNPY2 COG7 COPA COPB1 COPB2 COX5B CPSF4 CRIP1 CROCC CSE1L CSRP1 CSRP2 CUL3 CUL4B DCTN3 DCTN5 DCUN1D1 DDX18 DDX23 DDX46 DHX15 DLD DOP1A DR1 EBNA1BP2 EDF1 EEF1B2 EEF1D EEF2 EIF3A EIF3B EIF3C EIF3D EIF3E EIF3G EIF3L ELOA EMC2 ENSA ERH ESF1 FBXO11 FKBP4 FKBP8 FLNA FLOT1 FMNL1 FN1 FOLR1 GCAT GCC1 GCN1 GGCX GLE1 GLRX5 GNAI2 GSTM1 GSTM3 H2AX H2AZ2 HAT1 HDAC2 HDAC6 HDAC7 HM13 HMGA1 HMGB1 HMGB2 HMGN1 HMGN2 HMGN3 HMGN4 HNRNPC HNRNPD HNRNPK HNRNPM HNRNPR HNRNPU HOOK2 HSD17B10 HSPB8 HYDIN HYOU1 IDH3B IDH3G INSR KIF3A KLHL8 KRIT1 KRT8 LAMA5 LARP7 LASP1 LDHA LIMA1 LMNA LMNB2 LYRM7 MARK2 MATR3 MCM6 MELK MRE11 MTA2 MTFR1 MYL9 MYO10 MYO1B MYOF NAA10 NCOA6 NME1 NME6 NOC2L NOC3L NONO NSMCE3 NUDC NUP98 P4HB PABPC1 PABPC4 PAK2 PCDH1 PDCD5 PDIA3 PFDN1 PFDN2 PGAM1 PHB1 PHB2 PHIP PIN4 PKP2 PLEC PPIB PPIF PRDX1 PRDX2 PRPF3 PRPS2 PSIP1 PSMD1 PSMD3 PSMD5 PSME1 PSME2 PSME4 PTBP1 PWP2 PYM1 QKI RALY RAN REV1 RFC1 RGS11 RNF40 ROCK2 RPL14 RPP38 RRBP1 RRP1B RWDD1 RYR2 SDC2 SEC62 SF3A1 SF3A3 SFPQ SIN3A SMC1A SMC2 SMC3 SMC4 SMNDC1 SND1 SP100 SSRP1 STIP1 STX3 SYF2 SYK TBCA TBX3 TCF20 TCHH TGFB1 TGM3 TPM2 TPM3 TPM4 TRAP1 TRPT1 TTF1 TXLNA TXLNG U2SURP UBE2T UBE3A UBR4 UCHL5 UQCRB UTP11 WDR1 WDR44 WDR82 XRCC5 XRCC6 YAF2 ZFTRAF1
